Source: Rummagene, which extracts columns of genes from supplementary tables. Genes are given as human symbols even where the study used another organism, and not in the table's order.

Genes (7): MMP12, IL7R, GPR183, RGS1, CCR7, GZMB, KLHDC7B
Column: SupplementaryFile1.docx-3-Gene

Paper: PMC13661441
